Paper: PMC6329797 (part 2 of 2)
Source: Rummagene, which extracts columns of genes from supplementary tables. Genes are given as human symbols even where the study used another organism, and not in the table's order.

Column: 41392_2018_34_MOESM2_ESM.xlsx-Suppl_Table_S3C-Unnamed_7
Caption: cisplatin, carboplatin, and oxaliplatin, 179, 90, and 288 genes were implicated, respectively (Supplementary Table **S1**)  Supplementary Tables
Genes (11): HLA-B CLCN6 CSMD1 KIT BRAF HIF1A KISS1 FCGR2A ICAM5 IGF1 GRTP1

Column: 41392_2018_34_MOESM2_ESM.xlsx-Suppl_Table_S3C-Unnamed_8
Caption: cisplatin, carboplatin, and oxaliplatin, 179, 90, and 288 genes were implicated, respectively (Supplementary Table **S1**)  Supplementary Tables
Genes (11): IGF1R IGF1 CSMD1 HLA-B KLC3 ICAM5 FCGR2A GRTP1 CLCN6 HIF1A KIT

Column: 41392_2018_34_MOESM2_ESM.xlsx-Suppl_Table_S3C-Unnamed_9
Caption: cisplatin, carboplatin, and oxaliplatin, 179, 90, and 288 genes were implicated, respectively (Supplementary Table **S1**)  Supplementary Tables
Genes (12): FCGR2A KISS1 HLA-B IGF1R HIF1A IGF1 GRTP1 ICAM5 KLC3 NAGK KLF3 CSMD1

Column: 41392_2018_34_MOESM2_ESM.xlsx-Suppl_Table_S3C-Unnamed_10
Caption: cisplatin, carboplatin, and oxaliplatin, 179, 90, and 288 genes were implicated, respectively (Supplementary Table **S1**)  Supplementary Tables
Genes (13): NFE2L2 HIF1A GRTP1 IGF1R FCGR2A ICAM5 KLC3 HLA-B KLF3 LTA KISS1 IGF1 KIT

Column: 41392_2018_34_MOESM2_ESM.xlsx-Suppl_Table_S3C-Unnamed_11
Caption: cisplatin, carboplatin, and oxaliplatin, 179, 90, and 288 genes were implicated, respectively (Supplementary Table **S1**)  Supplementary Tables
Genes (15): KIT KLF3 MSH2 IGF1 KISS1 HLA-B ICAM5 IGF1R KLC3 NAGK LTA MPO GRTP1 NOTCH1 HIF1A

Column: 41392_2018_34_MOESM2_ESM.xlsx-Suppl_Table_S3C-Unnamed_12
Caption: cisplatin, carboplatin, and oxaliplatin, 179, 90, and 288 genes were implicated, respectively (Supplementary Table **S1**)  Supplementary Tables
Genes (15): ICAM5 IGF1R MSH2 NFE2L2 KLC3 NQO1 KIT LTA HLA-B IGF1 MPO NAT2 HIF1A KISS1 KLF3

Column: 41392_2018_34_MOESM2_ESM.xlsx-Suppl_Table_S3C-Unnamed_13
Caption: cisplatin, carboplatin, and oxaliplatin, 179, 90, and 288 genes were implicated, respectively (Supplementary Table **S1**)  Supplementary Tables
Genes (17): KIT NFE2L2 KISS1 MPO IGF1 PRSS1 NAT2 KLC3 MSH2 NOTCH1 LTA NAGK IGF1R HLA-B NQO1 ICAM5 KLF3

Column: 41392_2018_34_MOESM2_ESM.xlsx-Suppl_Table_S3C-Unnamed_14
Caption: cisplatin, carboplatin, and oxaliplatin, 179, 90, and 288 genes were implicated, respectively (Supplementary Table **S1**)  Supplementary Tables
Genes (17): IGF1 KLC3 NAT2 NOTCH1 KISS1 NFE2L2 PARP15 MPO KLF3 NAGK ICAM5 KIT PANK3 LTA IGF1R SGPP2 NQO1

Column: 41392_2018_34_MOESM2_ESM.xlsx-Suppl_Table_S3C-Unnamed_15
Caption: cisplatin, carboplatin, and oxaliplatin, 179, 90, and 288 genes were implicated, respectively (Supplementary Table **S1**)  Supplementary Tables
Genes (18): SIAE PROC LTA NAGK NOTCH1 MSH2 KLC3 IGF1 NQO1 KLF3 PARP15 NAT2 KIT MPO NFE2L2 KISS1 SGPP2 PANK3

Column: 41392_2018_34_MOESM2_ESM.xlsx-Suppl_Table_S3C-Unnamed_16
Caption: cisplatin, carboplatin, and oxaliplatin, 179, 90, and 288 genes were implicated, respectively (Supplementary Table **S1**)  Supplementary Tables
Genes (18): KLC3 KLF3 PANK3 NFE2L2 PARP15 NOTCH1 NAT2 NAGK MSH2 SGPP2 KIT MPO PRSS1 SIAE IGF1R SLC47A1 LTA NQO1

Column: 41392_2018_34_MOESM2_ESM.xlsx-Suppl_Table_S3C-Unnamed_17
Caption: cisplatin, carboplatin, and oxaliplatin, 179, 90, and 288 genes were implicated, respectively (Supplementary Table **S1**)  Supplementary Tables
Genes (19): MPO KLC3 SLCO1B1 NOTCH1 KISS1 NFE2L2 KLF3 KIT UGT1A1 NQO1 MSH2 SIAE PROC NAGK SLC47A1 PARP15 NAT2 LTA PANK3

Column: 41392_2018_34_MOESM2_ESM.xlsx-Suppl_Table_S3C-Unnamed_18
Caption: cisplatin, carboplatin, and oxaliplatin, 179, 90, and 288 genes were implicated, respectively (Supplementary Table **S1**)  Supplementary Tables
Genes (20): UGT1A1 NAGK SGPP2 SLC47A1 MPO PRSS1 NOTCH1 KLF3 NQO1 KIT PARP15 LTA SIAE PANK3 NFE2L2 KLC3 NAT2 PROC MSH2 SLCO1B1

Column: 41392_2018_34_MOESM2_ESM.xlsx-Suppl_Table_S3C-Unnamed_19
Caption: cisplatin, carboplatin, and oxaliplatin, 179, 90, and 288 genes were implicated, respectively (Supplementary Table **S1**)  Supplementary Tables
Genes (17): UGT1A1 PANK3 NFE2L2 NOTCH1 NAT2 MPO SLC47A1 NAGK PARP15 MSH2 NQO1 KLF3 SLCO1B1 LTA KLC3 PRSS1 SIAE

Column: 41392_2018_34_MOESM2_ESM.xlsx-Suppl_Table_S3C-Unnamed_20
Caption: cisplatin, carboplatin, and oxaliplatin, 179, 90, and 288 genes were implicated, respectively (Supplementary Table **S1**)  Supplementary Tables
Genes (16): UGT1A1 PROC NFE2L2 NOTCH1 KLF3 NAGK LTA PARP15 NAT2 SLC47A1 MSH2 PANK3 SLCO1B1 SIAE MPO NQO1

Column: 41392_2018_34_MOESM2_ESM.xlsx-Suppl_Table_S3C-Unnamed_21
Caption: cisplatin, carboplatin, and oxaliplatin, 179, 90, and 288 genes were implicated, respectively (Supplementary Table **S1**)  Supplementary Tables
Genes (16): PROC SLCO1B1 NQO1 UGT1A1 SGPP2 MPO SIAE LTA NAGK NFE2L2 PRSS1 NOTCH1 PARP15 MSH2 SLC47A1 NAT2

Column: 41392_2018_34_MOESM2_ESM.xlsx-Suppl_Table_S3C-Unnamed_22
Caption: cisplatin, carboplatin, and oxaliplatin, 179, 90, and 288 genes were implicated, respectively (Supplementary Table **S1**)  Supplementary Tables
Genes (15): SGPP2 PRSS1 NFE2L2 SLC47A1 NQO1 SIAE MPO NAT2 PANK3 MSH2 PROC NOTCH1 SLCO1B1 UGT1A1 NAGK

Column: 41392_2018_34_MOESM2_ESM.xlsx-Suppl_Table_S3C-Unnamed_23
Caption: cisplatin, carboplatin, and oxaliplatin, 179, 90, and 288 genes were implicated, respectively (Supplementary Table **S1**)  Supplementary Tables
Genes (11): SLCO1B1 NQO1 SLC47A1 NAT2 SIAE NOTCH1 PARP15 NFE2L2 PANK3 SGPP2 MSH2

Column: 41392_2018_34_MOESM2_ESM.xlsx-Suppl_Table_S3C-Unnamed_24
Caption: cisplatin, carboplatin, and oxaliplatin, 179, 90, and 288 genes were implicated, respectively (Supplementary Table **S1**)  Supplementary Tables
Genes (10): NQO1 PROC NAGK SLCO1B1 NOTCH1 PANK3 SLC47A1 PARP15 SIAE UGT1A1

Column: 41392_2018_34_MOESM2_ESM.xlsx-Suppl_Table_S3C-Unnamed_25
Caption: cisplatin, carboplatin, and oxaliplatin, 179, 90, and 288 genes were implicated, respectively (Supplementary Table **S1**)  Supplementary Tables
Genes (9): PRSS1 SLCO1B1 UGT1A1 SLC47A1 PROC NFE2L2 NQO1 PANK3 PARP15

Column: 41392_2018_34_MOESM2_ESM.xlsx-Suppl_Table_S3C-Unnamed_26
Caption: cisplatin, carboplatin, and oxaliplatin, 179, 90, and 288 genes were implicated, respectively (Supplementary Table **S1**)  Supplementary Tables
Genes (9): SIAE PARP15 UGT1A1 NOTCH1 PRSS1 PANK3 PROC SGPP2 SLCO1B1

Column: 41392_2018_34_MOESM2_ESM.xlsx-Suppl_Table_S3C-Unnamed_27
Caption: cisplatin, carboplatin, and oxaliplatin, 179, 90, and 288 genes were implicated, respectively (Supplementary Table **S1**)  Supplementary Tables
Genes (7): SLC47A1 SLCO1B1 NQO1 PARP15 UGT1A1 PROC PRSS1

Column: 41392_2018_34_MOESM2_ESM.xlsx-Suppl_Table_S3C-Unnamed_28
Caption: cisplatin, carboplatin, and oxaliplatin, 179, 90, and 288 genes were implicated, respectively (Supplementary Table **S1**)  Supplementary Tables
Genes (6): SGPP2 PANK3 SLCO1B1 PRSS1 PROC UGT1A1

Column: 41392_2018_34_MOESM2_ESM.xlsx-Suppl_Table_S3C-Unnamed_29
Caption: cisplatin, carboplatin, and oxaliplatin, 179, 90, and 288 genes were implicated, respectively (Supplementary Table **S1**)  Supplementary Tables
Genes (5): SLCO1B1 PRSS1 SGPP2 PARP15 SIAE

Column: 41392_2018_34_MOESM2_ESM.xlsx-Suppl_Table_S3C-Unnamed_30
Caption: cisplatin, carboplatin, and oxaliplatin, 179, 90, and 288 genes were implicated, respectively (Supplementary Table **S1**)  Supplementary Tables
Genes (5): PROC SIAE SLCO1B1 SLC47A1 UGT1A1

Column: 41392_2018_34_MOESM2_ESM.xlsx-Suppl_Table_S5A-Unnamed_14
Caption: cisplatin, carboplatin, and oxaliplatin, 179, 90, and 288 genes were implicated, respectively (Supplementary Table **S1**)  Supplementary Tables
Genes (8): BCL2 PNKP BARD1 ERCC6 MAP3K1 MAPK3 ATP7B CDKN2C

Column: 41392_2018_34_MOESM2_ESM.xlsx-Suppl_Table_S5A-Unnamed_15
Caption: cisplatin, carboplatin, and oxaliplatin, 179, 90, and 288 genes were implicated, respectively (Supplementary Table **S1**)  Supplementary Tables
Genes (17): CFLAR MAP3K1 SLC22A5 ERCC6 SNAI1 NFKB1 BCL2 BARD1 PNKP GSTO1 PRKCB FEN1 FAAP24 MAPK3 BCL2L1 POLD1 SLC31A2

Column: 41392_2018_34_MOESM2_ESM.xlsx-Suppl_Table_S5A-Unnamed_16
Caption: cisplatin, carboplatin, and oxaliplatin, 179, 90, and 288 genes were implicated, respectively (Supplementary Table **S1**)  Supplementary Tables
Genes (18): FEN1 MT2A FAAP24 BCL2L1 PRKCA TWIST1 SLC22A5 ERCC6 POLD1 BCL2 MAP3K1 SNAI1 CFLAR TP63 CDKN2C PRKAA2 SLC31A2 GSTP1

Column: 41392_2018_34_MOESM2_ESM.xlsx-Suppl_Table_S5A-Unnamed_17
Caption: cisplatin, carboplatin, and oxaliplatin, 179, 90, and 288 genes were implicated, respectively (Supplementary Table **S1**)  Supplementary Tables
Genes (20): TP63 MAPK3 FAAP24 SLC31A2 CDKN2C FOS ERCC2 TWIST1 SLC22A5 MAPK13 PRKAA2 TLR4 FEN1 SNAI1 ERCC6 BCL2L1 CFLAR PRKCA NFKB2 PRKCB

Column: 41392_2018_34_MOESM2_ESM.xlsx-Suppl_Table_S5A-Unnamed_18
Caption: cisplatin, carboplatin, and oxaliplatin, 179, 90, and 288 genes were implicated, respectively (Supplementary Table **S1**)  Supplementary Tables
Genes (23): GSTP1 FAAP24 PRKAA2 TWIST1 MAPK3 CDKN2C MSH2 CFLAR PRKCB ERCC6 TLR4 MAPK13 SLC22A5 FEN1 ERCC2 TP63 PRKCA NFKB1 MT2A SLC31A2 SNAI1 GSTO1 MAP3K1

Column: 41392_2018_34_MOESM2_ESM.xlsx-Suppl_Table_S5A-Unnamed_19
Caption: cisplatin, carboplatin, and oxaliplatin, 179, 90, and 288 genes were implicated, respectively (Supplementary Table **S1**)  Supplementary Tables
Genes (19): GSTO1 TWIST1 CDKN2C TP63 PNKP GSTP1 MAP3K1 SLC22A5 TLR4 PRKCB FOS POLQ FEN1 MAPK13 POLD1 SNAI1 MAPK3 ERCC2 NFKB1

Column: 41392_2018_34_MOESM2_ESM.xlsx-Suppl_Table_S5A-Unnamed_20
Caption: cisplatin, carboplatin, and oxaliplatin, 179, 90, and 288 genes were implicated, respectively (Supplementary Table **S1**)  Supplementary Tables
Genes (22): POLQ TWIST1 MSH2 TLR4 NFKB2 FOS POLD1 PRKCA NFKB1 PRKCB PNKP ERCC2 PRKAA2 GSTP1 MT2A MAP3K1 GSTO1 SNAI1 ERCC6 TP63 MAPK3 SLC31A2

Column: 41392_2018_34_MOESM2_ESM.xlsx-Suppl_Table_S5A-Unnamed_21
Caption: cisplatin, carboplatin, and oxaliplatin, 179, 90, and 288 genes were implicated, respectively (Supplementary Table **S1**)  Supplementary Tables
Genes (18): PNKP POLD1 MT2A FEN1 NFKB1 MSH2 TP63 GSTP1 MAPK13 TLR4 TWIST1 PRKCB PRKAA2 POLQ MAP3K1 NFKB2 SLC31A2 SLC22A5

Column: 41392_2018_34_MOESM2_ESM.xlsx-Suppl_Table_S5A-Unnamed_22
Caption: cisplatin, carboplatin, and oxaliplatin, 179, 90, and 288 genes were implicated, respectively (Supplementary Table **S1**)  Supplementary Tables
Genes (16): PRKAA2 POLD1 PRKCA TP63 POLQ SNAI1 MAPK3 PRKCB FOS MAP3K1 SLC31A2 NFKB2 TWIST1 NFKB1 MAPK13 SLC22A5

Column: 41392_2018_34_MOESM2_ESM.xlsx-Suppl_Table_S5A-Unnamed_23
Caption: cisplatin, carboplatin, and oxaliplatin, 179, 90, and 288 genes were implicated, respectively (Supplementary Table **S1**)  Supplementary Tables
Genes (16): PRKCB SLC31A2 MAPK3 TWIST1 POLD1 SLC22A5 SNAI1 NFKB1 MAP3K1 POLQ MSH2 MAPK13 TLR4 PNKP MT2A PRKCA

Column: 41392_2018_34_MOESM2_ESM.xlsx-Suppl_Table_S5A-Unnamed_24
Caption: cisplatin, carboplatin, and oxaliplatin, 179, 90, and 288 genes were implicated, respectively (Supplementary Table **S1**)  Supplementary Tables
Genes (15): NFKB2 PRKCA MAPK13 PRKAA2 NFKB1 POLD1 SLC31A2 TWIST1 POLQ MAPK3 MSH2 TP63 PRKCB SLC22A5 TLR4

Column: 41392_2018_34_MOESM2_ESM.xlsx-Suppl_Table_S5A-Unnamed_25
Caption: cisplatin, carboplatin, and oxaliplatin, 179, 90, and 288 genes were implicated, respectively (Supplementary Table **S1**)  Supplementary Tables
Genes (12): PRKAA2 MAPK3 TLR4 TP63 POLQ NFKB1 TWIST1 SLC31A2 NFKB2 MSH2 SLC22A5 PRKCB

Column: 41392_2018_34_MOESM2_ESM.xlsx-Suppl_Table_S5A-Unnamed_26
Caption: cisplatin, carboplatin, and oxaliplatin, 179, 90, and 288 genes were implicated, respectively (Supplementary Table **S1**)  Supplementary Tables
Genes (12): PRKCB SLC31A2 TWIST1 PNKP SNAI1 NFKB2 PRKAA2 PRKCA MSH2 SLC22A5 NFKB1 POLD1

Column: 41392_2018_34_MOESM2_ESM.xlsx-Suppl_Table_S5A-Unnamed_27
Caption: cisplatin, carboplatin, and oxaliplatin, 179, 90, and 288 genes were implicated, respectively (Supplementary Table **S1**)  Supplementary Tables
Genes (9): TP63 PRKCB POLQ SLC22A5 SNAI1 TLR4 MT2A POLD1 SLC31A2

Column: 41392_2018_34_MOESM2_ESM.xlsx-Suppl_Table_S5A-Unnamed_28
Caption: cisplatin, carboplatin, and oxaliplatin, 179, 90, and 288 genes were implicated, respectively (Supplementary Table **S1**)  Supplementary Tables
Genes (8): PRKCB TLR4 SLC31A2 TP63 TWIST1 POLQ SLC22A5 NFKB1

Column: 41392_2018_34_MOESM2_ESM.xlsx-Suppl_Table_S5A-Unnamed_29
Caption: cisplatin, carboplatin, and oxaliplatin, 179, 90, and 288 genes were implicated, respectively (Supplementary Table **S1**)  Supplementary Tables
Genes (7): POLQ SLC31A2 TP63 PRKAA2 TLR4 SLC22A5 SNAI1

Column: 41392_2018_34_MOESM2_ESM.xlsx-Suppl_Table_S5A-Unnamed_30
Caption: cisplatin, carboplatin, and oxaliplatin, 179, 90, and 288 genes were implicated, respectively (Supplementary Table **S1**)  Supplementary Tables
Genes (6): PRKAA2 PRKCB TWIST1 SNAI1 TLR4 SLC31A2

Column: 41392_2018_34_MOESM2_ESM.xlsx-Suppl_Table_S5B-Unnamed_7
Caption: cisplatin, carboplatin, and oxaliplatin, 179, 90, and 288 genes were implicated, respectively (Supplementary Table **S1**)  Supplementary Tables
Genes (13): ATP7B KRAS EIF3I RAF1 VEGFC AKT1 EGF EIF3K TIGD1 MAD2L1 LIG3 ETS2 EIF4E2

Column: 41392_2018_34_MOESM2_ESM.xlsx-Suppl_Table_S5B-Unnamed_8
Caption: cisplatin, carboplatin, and oxaliplatin, 179, 90, and 288 genes were implicated, respectively (Supplementary Table **S1**)  Supplementary Tables
Genes (18): VEGFC GNGT1 EIF3K EGF NEDD4L EIF3I HRAS SCN10A ERCC1 RAD50 TIGD1 MTHFR ATP7B EIF4E2 TP53 GSR LIG3 MAD2L1

Column: 41392_2018_34_MOESM2_ESM.xlsx-Suppl_Table_S5B-Unnamed_9
Caption: cisplatin, carboplatin, and oxaliplatin, 179, 90, and 288 genes were implicated, respectively (Supplementary Table **S1**)  Supplementary Tables
Genes (22): EIF3K MTR GSR NLRP1 NEDD4L LIG3 HRAS EIF4E2 VEGFB RAD50 ERCC1 TP53 ETS2 SCN10A MAD2L1 MTHFR EIF3I VEGFC GNGT1 EGF NRAS KRAS

Column: 41392_2018_34_MOESM2_ESM.xlsx-Suppl_Table_S5B-Unnamed_10
Caption: cisplatin, carboplatin, and oxaliplatin, 179, 90, and 288 genes were implicated, respectively (Supplementary Table **S1**)  Supplementary Tables
Genes (21): ERCC1 GNGT1 MAD2L1 NRAS MTR LIG3 NEDD4L GSR SGK1 MTHFR RAF1 EIF3K VEGFB HRAS NLRP1 VEGFC TIGD1 KRAS ETS2 EIF4E2 RAD50

Column: 41392_2018_34_MOESM2_ESM.xlsx-Suppl_Table_S5B-Unnamed_11
Caption: cisplatin, carboplatin, and oxaliplatin, 179, 90, and 288 genes were implicated, respectively (Supplementary Table **S1**)  Supplementary Tables
Genes (21): RAF1 NRAS HRAS NLRP1 VEGFB LIG3 VEGFC GSR TP53 GNGT1 OPRM1 RAD50 ETS2 MTR MAD2L1 MTHFR NEDD4L ERCC1 KRAS TIGD1 SCN10A

Column: 41392_2018_34_MOESM2_ESM.xlsx-Suppl_Table_S5B-Unnamed_12
Caption: cisplatin, carboplatin, and oxaliplatin, 179, 90, and 288 genes were implicated, respectively (Supplementary Table **S1**)  Supplementary Tables
Genes (21): MTR HRAS GSR LIG3 MAD2L1 SGK1 NLRP1 RAF1 KRAS NEDD4L NRAS ETS2 TP53 VEGFC TIGD1 RAD50 GNGT1 SCN10A OPRM1 VEGFB MTHFR

Column: 41392_2018_34_MOESM2_ESM.xlsx-Suppl_Table_S5B-Unnamed_13
Caption: cisplatin, carboplatin, and oxaliplatin, 179, 90, and 288 genes were implicated, respectively (Supplementary Table **S1**)  Supplementary Tables
Genes (20): GSR KRAS MTHFR RAD50 SGK1 OPRM1 GNGT1 NRAS NLRP1 MAD2L1 TIGD1 VEGFC TP53 SCN10A LIG3 VEGFB RAF1 MTR HRAS NEDD4L

Column: 41392_2018_34_MOESM2_ESM.xlsx-Suppl_Table_S5B-Unnamed_14
Caption: cisplatin, carboplatin, and oxaliplatin, 179, 90, and 288 genes were implicated, respectively (Supplementary Table **S1**)  Supplementary Tables
Genes (18): OPRM1 KRAS NEDD4L NLRP1 MAD2L1 VEGFB MTR RAF1 NRAS LIG3 SGK1 RAD50 HRAS TIGD1 VEGFC MTHFR SCN10A TP53

Column: 41392_2018_34_MOESM2_ESM.xlsx-Suppl_Table_S5B-Unnamed_15
Caption: cisplatin, carboplatin, and oxaliplatin, 179, 90, and 288 genes were implicated, respectively (Supplementary Table **S1**)  Supplementary Tables
Genes (15): RAF1 MTHFR NEDD4L NLRP1 TIGD1 SGK1 VEGFB OPRM1 TP53 RAD50 NRAS VEGFC MAD2L1 MTR SCN10A

Column: 41392_2018_34_MOESM2_ESM.xlsx-Suppl_Table_S5B-Unnamed_18
Caption: cisplatin, carboplatin, and oxaliplatin, 179, 90, and 288 genes were implicated, respectively (Supplementary Table **S1**)  Supplementary Tables
Genes (10): RAD50 SCN10A NLRP1 TP53 VEGFC SGK1 TIGD1 OPRM1 NRAS VEGFB

Column: 41392_2018_34_MOESM2_ESM.xlsx-Suppl_Table_S5B-Unnamed_19
Caption: cisplatin, carboplatin, and oxaliplatin, 179, 90, and 288 genes were implicated, respectively (Supplementary Table **S1**)  Supplementary Tables
Genes (10): VEGFC RAF1 TP53 OPRM1 SGK1 VEGFB SCN10A TIGD1 RAD50 NRAS

Column: 41392_2018_34_MOESM2_ESM.xlsx-Suppl_Table_S5B-Unnamed_20
Caption: cisplatin, carboplatin, and oxaliplatin, 179, 90, and 288 genes were implicated, respectively (Supplementary Table **S1**)  Supplementary Tables
Genes (8): RAD50 TIGD1 VEGFB TP53 RAF1 SCN10A VEGFC SGK1

Column: 41392_2018_34_MOESM2_ESM.xlsx-Suppl_Table_S5B-Unnamed_21
Caption: cisplatin, carboplatin, and oxaliplatin, 179, 90, and 288 genes were implicated, respectively (Supplementary Table **S1**)  Supplementary Tables
Genes (6): TP53 VEGFB VEGFC SGK1 SCN10A TIGD1

Column: 41392_2018_34_MOESM2_ESM.xlsx-Suppl_Table_S5C-Unnamed_14
Caption: cisplatin, carboplatin, and oxaliplatin, 179, 90, and 288 genes were implicated, respectively (Supplementary Table **S1**)  Supplementary Tables
Genes (12): BCL2 ABCG2 AGXT NAGK CLCN6 APOBEC2 CSMD1 KISS1 GRTP1 BRAF IGF1 FCGR2A
